Source: Rummagene, which extracts columns of genes from supplementary tables. Genes are given as human symbols even where the study used another organism, and not in the table's order.

Genes (7): AKT1S1, MKNK2, MYL12B, PPP1R12C, PPP1R2, SH3BGR, ZFP36L2
Column: fgene-10-00136.nxml--Gene
Caption: The functions of proteins encoded by genes with TPM > 20 are summarized in **Table 2**  Top 7 genes (based on GTEx skeletal muscle expression data, TPM > 20) with the muscle-specific function of their encoded proteinsMKNK2AKT1S1SH3BGRMYL12BPPP1R12CPPP1R2ZFP36L2

Paper: PMC6406016
